Gene lists read by software from the paper's tables and supplementary files (Rummagene). Names were converted to human gene symbols, whatever the organism studied; row order is not kept.

Genes (7): CASP3, EGFR, HSP90AA1, MAPK10, MAPK14, MMP9, PTGS2
Column: medi-104-e42287.nxml-Table_5-Target

Paper: PMC12074105
